Gene lists read by software from the paper's tables and supplementary files (Rummagene). Names were converted to human gene symbols, whatever the organism studied; row order is not kept.

Genes (18): APOBEC2 FASN STK39 NEDD4L KRT8 EZR CLDN4 RBSN HPR CLDN19 TRAF4 NTN4 GFRA1 IGFBP7 DLX3 HP SLC6A16 NPC1L1
Column: JO2010-969084.nxml--Genes_more_highly_expressed_in_effusions
Caption: 351 genes that were differentially expressed in effusions and primary carcinomas (Figure 1(b), supplementary **Table 1**  Selected genes identified by fold-change analysis using the MATLAB R2007a program that are differentially expressed in primary tumors versus effusions (complete list available in supplementary Table 1)GeneCLDN4KRT8NTN4VIL2FASNDLX3ZNF75CTRAF4NEDD4LNPC1L1Genes more highly expressed in primary tumorsCLDN19HPRIGFBP7ZFYVE20HPGFRA1APOBEC2STK39SLC6A16

Paper: PMC2725284
